Paper: PMC5896562 (part 11 of 67)
Gene lists read by software from the paper's tables and supplementary files (Rummagene). Names were converted to human gene symbols, whatever the organism studied; row order is not kept.

Column: NIHMS882515-supplement-Supp_Table_4.xlsx-GSEA_Genesets_Analyzed-ATP6V1C1
Caption: to annotate differentially enriched biological pathways (Fig. 2b, c, Extended Data Fig. 4, and **Supplementary Table 4a–f**)
Genes (2108): AAGAB, ABAT, ABCA2, ABCA8, ABCB7, ABCD3, ABCE1, ABL1, ABRAXAS1, ABT1, ACAA2, ACACB, ACAD8, ACADM, ACADSB, ACAT2, ACCS, ACO2, ACOT2, ACOT7, ACP5, ACSL1, ACSL3, ACSL4, ACSS2, ACTB, ACTG1, ACTG2, ACTN1, ACVR1, ACVR2B, ACYP2, ADAM15, ADAM19, ADAMTS1, ADAT1, ADCY7, ADCY9, ADD3, ADGRG6, ADGRV1, ADK, ADM, ADORA2A, ADORA2B, ADRB2, ADRM1, AEBP1, AEN, AFAP1L2, AFF1, AFG2A, AGAP6, AHCYL2, AHNAK2, AHR, AIMP2, AKAP11, AKAP13, AKAP7, AKR1A1, AKR1B1, AKR7A3, AKT3, AKTIP, ALDH3A2, ALDH3B1, ALDH6A1, ALDH7A1, ALDH9A1, ALDOA, ALDOC, ALG1, ALG11, ALOX15, AMACR, ANAPC10, ANAPC7, ANGPTL4, ANK3, ANLN, ANP32E, ANXA1, ANXA2, ANXA4, AP2A1, AP2A2, AP3S1, AP4E1, APAF1, APBA1, APC, APEX1, APH1A, APLP2, APOC1, APOE, APP, APPL1, APPL2, APRT, ARAF, ARAP1, ARAP2, ARF3, ARF6, ARFGAP3, ARFGEF1, ARFGEF2, ARFIP2, ARG2, ARHGAP5, ARHGDIB, ARHGEF11, ARHGEF6, ARHGEF7, ARID5B, ARIH1, ARL2BP, ARL6IP5, ARMC9, ARNT2, ARPC1B, ARPC2, ARRB2, ARRDC3, ASAP3, ASH2L, ASIC1, ASL, ASNS, ASPRV1, ATF1, ATF2, ATF3, ATG16L1, ATM, ATOX1, ATP13A3, ATP1A1, ATP2A2, ATP2C1, ATP5F1C, ATP5F1D, ATP5IF1, ATP5MC3, ATP5PB, ATP5PF, ATP6V0A4, ATP6V0C, ATP6V1A, ATP6V1C1, ATP6V1G1, ATP7A, ATP7B, ATP8A1, ATR, ATRIP, ATRX, ATXN10, AURKA, AURKB, AVL9, B3GALNT1, B3GALT4, B4GALT1, B4GALT7, BACE1, BACE2, BAD, BAG1, BAG4, BAIAP2L1, BAK1, BAMBI, BAX, BAZ2B, BBIP1, BBLN, BBS4, BBS7, BBX, BCAR1, BCAR3, BCAS1, BCAT1, BCKDHA, BCL10, BCL2, BCL2L11, BCL6, BCLAF1, BEX1, BHLHE40, BIN1, BIRC2, BIRC3, BIRC5, BLOC1S4, BLOC1S6, BMF, BMI1, BMP1, BMP2, BNIP3L, BPTF, BRCA1, BRD2, BRD3, BRK1, BRWD3, BSG, BTF3, BTG1, BTG2, BTG3, BTRC, BUB1, BUB1B, BUD31, BYSL, C17orf58, C1orf21, C2, C3orf52, C3orf70, C5, C6orf89, CA12, CA2, CAB39, CABIN1, CACNB4, CACYBP, CADM1, CADM4, CALCOCO1, CALD1, CALM2, CALM3, CAMK1, CAMK2D, CAMK2G, CANX, CAP2, CAPG, CAPN2, CAPRIN2, CAPZB, CARNMT1, CARNS1, CASK, CASP2, CASP9, CAVIN1, CBL, CBX6, CBY1, CCDC110, CCDC149, CCDC18, CCDC32, CCDC85B, CCHCR1, CCL18, CCN1, CCN2, CCNB1, CCNB2, CCNC, CCND1, CCND3, CCNE1, CCNG1, CCNG2, CCNY, CCP110, CCT3, CD151, CD276, CD320, CD47, CD55, CD63, CD81, CD9, CDC123, CDC20, CDC25A, CDC25B, CDC37, CDC42, CDC42BPB, CDC42BPG, CDC42EP1, CDC42EP2, CDC42EP3, CDC42EP4, CDC42EP5, CDC42SE1, CDCA3, CDCA7L, CDH1, CDIPT, CDK1, CDK11A, CDK14, CDK2AP1, CDK2AP2, CDK5R1, CDKAL1, CDKN1A, CDKN1C, CDKN2A, CDKN2C, CDKN2D, CDKN3, CDR2, CEBPD, CELSR3, CENPA, CENPC, CENPH, CENPM, CENPP, CEP128, CEPT1, CERK, CFL2, CGN, CGRRF1, CHAF1B, CHD2, CHD7, CHEK2, CHKA, CHMP1A, CHN1, CHPT1, CHRNB1, CHST2, CHST7, CIAO3, CIB1, CIP2A, CKAP4, CKS1B, CLCN5, CLDN12, CLDN14, CLN6, CLTC, CMPK1, CMPK2, CNOT1, CNPY2, CNPY3, CNTRL, COCH, COL15A1, COL18A1, COL19A1, COL24A1, COL27A1, COL2A1, COL4A5, COL6A2, COL8A2, COL9A1, COLEC11, COMMD5, COPG2, COPS5, COX19, COX5A, COX6C, COX7B, COX7C, CPA2, CPD, CPNE2, CPNE7, CPSF4, CPVL, CRACDL, CRB1, CREB1, CREB3L2, CREB5, CRIP1, CRKL, CRTC3, CRYZ, CSF1, CSGALNACT1, CSGALNACT2, CSNK1A1, CSNK1D, CSNK2A1, CSNK2A2, CSNK2B, CSRP2, CSTB, CSTF2T, CTDP1, CTDSP2, CTH, CTNNBL1, CTNS, CTPS1, CTR9, CTSD, CTSH, CTSO, CUL1, CX3CL1, CXorf38, CYB5A, CYBB, CYC1, CYCS, CYFIP1, CYLD, CYP26B1, CYRIA, CYTH2, DAB2IP, DACH2, DAG1, DALRD3, DAPK3, DBF4, DBI, DBP, DBT, DCAF10, DCBLD2, DCPH1, DCT, DCTN2, DCTN3, DCTN4, DDIT3, DDOST, DDX1, DDX10, DDX3X, DEDD, DENND4B, DEPDC7, DERL1, DERL2, DGAT1, DGCR2, DGKG, DGKH, DHFR, DHRS2, DHTKD1, DHX37, DHX9, DIABLO, DIXDC1, DLD, DLGAP5, DLL3, DLX5, DNAAF10, DNAJA1, DNAJA2, DNAJA3, DNAJB2, DNAJB4, DNAJB9, DNAJC3, DNAJC6, DNASE2, DNM1, DNM1L, DNM3, DNPEP, DOCK1, DOCK10, DOCK11, DOCK9, DPY30, DPYSL2, DPYSL5, DRAM1, DRAM2, DRC9, DSCC1, DST, DTL, DTNA, DUSP1, DUSP10, DUSP11, DUSP2, DUSP22, DUSP3, DUSP5, DUSP6, DUSP7, DUT, DYNC1H1, DYNLT1, DYRK1B, DYRK2, ECE2, ECH1, ECHDC1, ECHDC2, ECHS1, ECSIT, ECT2, EDEM2, EDNRB, EEF1A1, EEF2, EEIG1, EFHD1, EFNA1, EFNB2, EFS, EGLN3, EGR1, EGR2, EHD3, EHF, EID3, EIF1AX, EIF2A, EIF2AK1, EIF2AK2, EIF2B1, EIF2S2, EIF3A, EIF3E, EIF3K, EIF4A3, EIF4E, EIF4E2, EIF4G1, EIF4G3, EIF4H, EIF5, EIF5A, EIF5A2, ELAC2, ELAVL1, ELAVL4, ELK1, ELK3, ELK4, ELL2, ELMO2, ELOVL1, ELP4, EMD, EMG1, EML1, EMP1, EMP3, ENO1, ENO3, ENPP1, ENPP2, ENPP4, ENPP6, EP300, EPHA2, EPHA3, EPHB4, EPHX2, EPM2A, EPOR, EPRS1, ERBB2, ERBB3, ERC1, ERCC2, ERCC3, ERCC6, ERCC6L2, ERGIC1, ERGIC3, ERO1A, ESPL1, ESYT1, ETNK2, ETS1, EVC, EVI2A, EVL, EXO1, EXOC4, EXOSC1, EXOSC2, EXT1, EXT2, EXTL1, EZH2, EZR, F3, F5, FAAH, FABP5, FABP6, FADS1, FADS3, FAH, FAIM2, FAM114A1, FAM149A, FAM221A, FAM3C, FANCA, FAR2, FARP2, FARS2, FARSB, FASN, FBN1, FBN2, FBRS, FBXL14, FBXL18, FBXL2, FBXO11, FBXO21, FBXO46, FBXO5, FEM1B, FEZ2, FGF2, FGFR1, FGFR4, FHIT, FHL1, FHOD1, FIS1, FKBP11, FKBP4, FKBP5, FLNB, FLOT1, FLOT2, FLT3LG, FN1, FNDC4, FNIP2, FOLH1, FOS, FOSB, FOSL1, FOXC1, FOXF1, FOXM1, FOXN2, FOXN3, FOXO3, FOXO4, FRG1, FRK, FRMD4B, FRS2, FRZB, FST, FSTL1, FXN, FYB1, FYCO1, FYN, FYRD1, FZD1, FZD2, FZD4, FZD8, FZR1, G3BP2, GABBR1, GABRA2, GAD1, GADD45B, GADD45GIP1, GAL, GALM, GALNT5, GAMT, GAS1, GAS2, GAS2L1, GAS2L3, GASK1B, GATAD2A, GBA2, GBE1, GBP2, GCDH, GCH1, GCLC, GCLM, GDF11, GDF9, GDI1, GDI2, GDNF, GDPD5, GEMIN5, GFPT1, GFUS, GGA2, GGA3, GGH, GIMAP5, GJA1, GJB2, GLMN, GLO1, GLRX, GLS, GLUD2, GLUL, GMFG, GMPR, GNA11, GNAI2, GNAS, GNAZ, GNB2, GNB3, GNG11, GNG2, GNL3, GNRH1, GNS, GOLM1, GOLT1A, GOT2, GPAA1, GPAM, GPANK1, GPC1, GPC3, GPD2, GPI, GPN2, GPR17, GPR176, GPR180, GPR37, GPRC5B, GPX1, GPX3, GPX7, GRB2, GRHL1, GRK2, GRK5, GSAP, GSK3A, GSK3B, GSKIP, GSTM3, GTF2F1, GTF2F2, GTF2H3, GTF2H4, GTF3C1, GTF3C4, GTPBP4, GUSB, GYG1, GYS1, H1-10, H2AC20, H2AC4, H2AC6, H2BC12, H2BC13, H3-3B, H3C1, H3C11, H4C12, H4C9, HACD1, HACD3, HACL1, HAUS2, HBEGF, HBS1L, HDAC1, HDAC11, HDAC4, HDAC8, HDAC9, HDLBP, HECTD4, HELLS, HERC2, HERC3, HERPUD1, HES1, HES6, HEXA, HEXIM1, HEXIM2, HEY1, HID1, HIF1A, HINT1, HIP1, HIP1R, HK2, HLA-C, HLA-DMA, HLA-DMB, HLA-DPA1, HLA-E, HMCES, HMGA1, HMGB1, HMGB2, HMGN3, HMMR, HMOX1, HNRNPDL, HNRNPR, HOMER1, HOMER3, HOXA10, HPCAL1, HRAS, HRK, HS2ST1, HS3ST3B1, HS6ST2, HSD17B10, HSD17B7, HSDL2, HSF4, HSP90B1, HSPA1B, HSPA1L, HSPA8, HSPA9, HSPB1, HSPD1, HSPE1, HUS1, HVCN1, HYAL3, ICAM1, ICAM2, ICE2, ID1, ID3, ID4, IDH1, IDH2, IDH3A, IDI1, IDS, IER5, IFFO1, IFI16, IFI44, IFI6, IFIH1, IFIT2, IFIT5, IFITM2, IFITM3, IFNGR1, IFRD1, IFT38, IFT57, IFT88, IGBP1, IGF1R, IGF2BP2, IGF2BP3, IGF2R, IGFBP2, IGFBP4, IKBKG, IKZF2, IL10RB, IL12A, IL13RA1, IL17RB, IL18BP, IL4R, ILF3, IMPA1, IMPA2, IMPDH1, INAVA, INO80D, INPP1, INPP4B, INSIG1, INTS5, INTS8, IPO5, IQCK, IQGAP1, IRAK1, IRAK2, IRAK4, IRF2, IRF9, IRS1, IRX3, ISG15, ISG20, ISYNA1, ITGA2, ITGA5, ITGAV, ITGB1, ITGB3, ITGB5, ITPK1, ITPKB, ITPR1, ITPR3, ITSN2, JAK2, JAM3, JUN, JUNB, JUND, JUP, KANK1, KAT2B, KAT8, KCNJ10, KCNJ3, KCNJ8, KCNK1, KCNMB4, KDM1A, KDM3B, KDM4A, KDM4B, KDM8, KDSR, KEAP1, KEL, KHDRBS1, KIF13A, KIF18B, KIF20A, KIF22, KIF2C, KIF3B, KIF3C, KIF5B, KIFC1, KITLG, KLF10, KLF4, KLF5, KLF6, KLF9, KLHL2, KLHL21, KLHL26, KLHL28, KMO, KMT5A, KNTC1, KPNA1, KPNA2, KPNA3, KPNA4, KRIT1, KRT18, KTN1, L3MBTL1, LAMA2, LAMA4, LAMB1, LAMB2, LAMP1, LARGE1, LARS1, LASP1, LAT, LBR, LCORL, LDAF1, LDHB, LDLR, LEPR, LETM1, LGALS1, LHFPL6, LIF, LIG1, LIMA1, LIPG, LMAN1, LMNA, LMNB1, LMNB2, LNPEP, LOXL2, LPIN1, LPL, LPXN, LRIF1, LRP6, LRP8, LRPAP1, LRRC14, LRRFIP1, LSAMP, LSM1, LSM14B, LTA4H, LTB4R2, LUM, LYN, LYPD6, LYPLA1, MACC1, MACF1, MAFG, MAGEF1, MAGOH, MAGOHB, MAML3, MAN1B1, MAN2A1, MAOA, MAP1A, MAP1LC3B, MAP2, MAP2K1, MAP2K6, MAP3K1, MAP3K11, MAP3K4, MAP3K5, MAP4K2, MAP4K4, MAP4K5, MAPK1, MAPK10, MAPK12, MAPK3, MAPK7, MAPK8, MAPK8IP3, MAPK9, MAPKAP1, MAPKAPK3, MAPRE1, MARCKS, MARCKSL1, MATR3, MB21D2, MBD2, MBP, MCAT, MCCC1, MCL1, MCM2, MCM3, MCM4, MCM5, MDFI, MDK, MDM2, MDM4, ME2, MED12, MED13, MED13L, MED14, MED17, MED18, MEF2A, MEF2D, MEIS1, MERTK, MEX3C, MGAT2, MGP, MGST2, MICAL2, MICB, MIF, MKI67, MKRN1, MLF1, MLIP, MLLT3, MLST8, MMP14, MMP16, MMP2, MMUT, MND1, MON1B, MPI, MPST, MPZL2, MRE11, MREG, MRPL15, MRPL23, MRPL28, MRPL36, MRPL51, MRPL52, MRPS16, MRPS25, MRPS30, MRPS31, MSH2, MSN, MSX1, MT1A, MT1M, MT1X, MT2A, MT3, MTCL1, MTCP1, MTFR2, MTIF3, MTMR6, MTNAP1, MTRR, MTX2, MX1, MXD1, MYB, MYBL2, MYC, MYD88, MYH14, MYH9, MYL12A, MYLIP, MYO10, MYO5A, MYO9B, NAA38, NAB2, NACA, NACC1, NACC2, NAGLU, NAGPA, NAMPT, NAP1L1, NAT1, NAV1, NAV2, NBAS, NBR1, NCAPG, NCAPH, NCBP1, NCBP2, NCK2, NCKAP1, NCLN, NCOA1, NCOA2, NCOA3, NCOA6, NCOR1, NDN, NDRG1, NDRG2, NDUFA1, NDUFA13, NDUFB1, NDUFB3, NDUFB6, NDUFC2, NECAP1, NEIL1, NEK1, NEK10, NEK2, NEK6, NEK7, NELFB, NELFE, NEMF, NET1, NFATC1, NFATC2, NFATC3, NFIB, NFIC, NFIL3, NFIX, NFKB1, NFKB2, NFKBIA, NFKBIE, NFKBIL1, NFYA, NFYB, NFYC, NGFR, NID1, NID2, NINJ1, NISCH, NKIRAS2, NKX3-1, NKX3-2, NMD3, NME1, NME2, NMI, NOD2, NOL11, NOLC1, NOTCH1, NOTCH3, NOTCH4, NPC2, NPM1, NPTN, NR2F2, NR2F6, NR3C1, NR4A3, NRAS, NRG2, NRIP1, NRN1, NRP1, NRTN, NSD2, NSF, NT5C3B, NT5DC3, NT5E, NTHL1, NUB1, NUBPL, NUCLEOLIN, NUDT11, NUDT19, NUFIP1, NUMB, NUP107, NUP153, NUP205, NUP62, NUP85, NUP88, NUPR1, NUSAP1, NXPE3, OGA, OIP5, OLFML2A, OLIG1, ONECUT2, OPRD1, ORC3, ORC5, ORMDL1, OSBPL1A, OSBPL3, OSMR, OTUB2, OTUD1, OXCT1, OXR1, P2RX4, P2RX5, P2RX7, PABPN1, PACC1, PAFAH1B1, PAK1, PAM, PANX1, PAPOLA, PARD3, PARK7, PARN, PARP1, PARP14, PBK, PBX1, PBX3, PC, PCDH1, PCDH20, PCDHB5, PCGF5, PCLAF, PCNA, PCOLCE, PCOLCE2, PCSK6, PCSK7, PCYT1A, PDE3B, PDE4B, PDF, PDHB, PDIA4, PDIA6, PDK1, PDK4, PDLIM1, PDLIM3, PDLIM4, PDLIM5, PDPK1, PDPN, PEBP1, PELI1, PELI2, PEMT, PEX10, PEX11A, PFDN6, PFKFB2, PFKFB4, PGM2, PGP, PGRMC2, PHACTR1, PHB2, PHKA2, PHLPP1, PI4KA, PIAS1, PIAS3, PIAS4, PIDD1, PIERCE1, PIGK, PIGS, PIGV, PIGY, PIK3C2A, PIK3C2B, PIK3CA, PIK3CD, PIK3R1, PIK3R3, PIM1, PIM2, PIN1, PIP4P1, PIR, PITPNB, PKIG, PKM, PKP2, PLAA, PLAT, PLCB3, PLCG1, PLD2, PLEKHH1, PLIN2, PLK1, PLK2, PLK4, PLOD1, PLOD2, PLPPR2, PLXNA1, PLXNA3, PMF1, PMP22, PNMA1, PNMA3, PNP, POGLUT1, POLA1, POLA2, POLD3, POLD4, POLE2, POLR1D, POLR2D, POLR2I, POLR2J, POLR2K, POLR3K, POM121, POMGNT1, POMT1, POP5, POT1, POU3F2, PPARD, PPARGC1A, PPARGC1B, PPFIA4, PPIB, PPIC, PPM1A, PPOX, PPP1CB, PPP1R10, PPP1R11, PPP1R12B, PPP1R12C, PPP1R9B, PPP2CA, PPP2R1A, PPP2R5A, PPP2R5B, PPP2R5D, PPP3CA, PPP3CB, PPP5C, PPT1, PRC1, PRDX4, PRDX5, PRDX6, PRELID1, PRIM2, PRKAB1, PRKACA, PRKACB, PRKAG2, PRKAR1A, PRKAR1B, PRKCA, PRKCD, PRKCE, PRKCZ, PRKD3, PRKDC, PRKX, PROCR, PROS1, PRPF19, PRPF31, PRR7, PRRX1, PRSS23, PRXL2A, PSAT1, PSEN2, PSMA3, PSMB10, PSMB6, PSMB7, PSMB8, PSMB9, PSMC2, PSMC3, PSMC5, PSMC6, PSMD1, PSMD2, PSMD3, PSMD5, PSMD7, PSME2, PSME4, PSMG1, PSPC1, PSTPIP2, PTBP1, PTCH1, PTPN1, PTPN11, PTPN13, PTPN2, PTPN3, PTPN9, PTPRE, PTPRJ, PTPRO, PTTG1IP, PUDP, PURA, PUS1, PUS3, PVR, PXK, PXMP2, PYGB, QDPR, QSOX1, RAB18, RAB22A, RAB29, RAB31, RAB38, RAB4A, RAB6A, RAB8A, RAB9A, RABEPK, RABIF, RAC1, RAC3, RACGAP1, RAD1, RAD21, RAD23A, RAD23B, RAD50, RAD52, RAD54B, RAD9A, RAI14, RALY, RAMP2, RANBP2, RAP2B, RARA, RARB, RARRES1, RARS1, RASA3, RASGRP3, RASSF4, RB1, RBL1, RBL2, RBM14, RBM43, RBM8A, RBPMS, RBX1, RCC1, REC8, RECQL, REEP1, RELA, RER1, RERE, RESF1, RETREG1, REXO2, RFC2, RFC3, RFC4, RFC5, RFXANK, RGS10, RGS17, RGS3, RHOB, RHOG, RHOQ, RHOT1, RHPN1, RHPN2, RICTOR, RIGI, RIPK4, RLIM, RNASEL, RNF168, RNF19B, RNF4, RNF43, RNPEP, RNPEPL1, ROCK1, RP2, RPA4, RPE, RPL10A, RPL13A, RPL15, RPL17, RPL22, RPL27, RPL30, RPL35, RPL36A, RPL4, RPL7A, RPLP2, RPN2, RPS10, RPS12, RPS13, RPS14, RPS16, RPS19, RPS25, RPS3A, RPS4X, RPS5, RPS6KA1, RPS6KA4, RPS6KB1, RPS6KB2, RRAS, RRM1, RRM2, RRP1, RRP9, RSL24D1, RSRC1, RTF2, RUNX1, RUSC1, RUVBL2, RYK, S100A10, S100A16, S1PR2, SACS, SALL1, SAMD4A, SAP30L, SAR1B, SARS2, SAT1, SC5D, SCARB1, SCARB2, SCCPDH, SCFD2, SCG5, SCNN1D, SCP2, SCPEP1, SCRG1, SDC1, SDC2, SDC4, SDCBP, SDF2, SDHAF4, SDHD, SEC23IP, SEC31B, SEC61A1, SEC61B, SELENOP, SELENOT, SEMA6A, SEMA6D, SEPSECS, SERF2, SERINC2, SERPINB6, SERPINF1, SERPINI1, SESN1, SESN2, SESTD1, SET, SETD1A, SF3B1, SF3B5, SFMBT2, SFRP1, SFRP2, SFXN3, SFXN5, SGCB, SGCD, SGK1, SGK3, SGO1, SH3BP2, SHB, SHC1, SHMT2, SHROOM2, SIAH2, SIK1, SIM2, SIPA1L1, SIRPA, SIX1, SKIC2, SKP2, SLBP, SLC12A2, SLC12A4, SLC12A9, SLC16A1, SLC16A2, SLC22A4, SLC24A1, SLC25A12, SLC25A16, SLC25A25, SLC25A3, SLC25A5, SLC25A53, SLC26A2, SLC27A2, SLC29A1, SLC2A1, SLC2A11, SLC2A3, SLC2A4, SLC2A8, SLC30A5, SLC31A1, SLC31A2, SLC33A1, SLC35D2, SLC35E3, SLC38A10, SLC39A10, SLC39A14, SLC39A6, SLC39A8, SLC41A3, SLC43A3, SLC4A11, SLC4A7, SLC6A6, SLC7A1, SLC7A11, SLC7A5, SLC9A1, SMAD2, SMAD4, SMAD5, SMAGP, SMARCA1, SMARCA2, SMARCA4, SMARCA5, SMARCC1, SMARCD1, SMARCD3, SMC1A, SMC2, SMG6, SMOC2, SMPD1, SMPD4, SMS, SMURF2, SNAI1, SNAP25, SNAP29, SNAPC5, SNRK, SNRNP40, SNRNP70, SNRPD1, SNRPE, SNTB1, SNX14, SNX21, SNX3, SNX7, SNX9, SOCS2, SOCS3, SOD1, SOD2, SORL1, SOS1, SP1, SP110, SP3, SPAG5, SPARC, SPDL1, SPEF2, SPHK1, SPP1, SPRED2, SPTBN1, SPTBN2, SQSTM1, SRC, SRCIN1, SREBF1, SRGN, SRM, SRP72, SRPX, SRSF1, SRSF10, SRSF11, SRSF12, SRSF2, SRSF5, SRSF7, SRXN1, SS18, SSBP1, SSBP3, ST3GAL5, ST6GAL1, ST6GALNAC3, STAG2, STAM, STAM2, STAT2, STAT3, STC1, STK16, STK17B, STK3, STK39, STK4, STMN1, STON1, STOX2, STRADA, STRAP, STRBP, STRN3, STS, STX12, STX16, STX17, STX7, STXBP1, STXBP5, SUMO1, SUN2, SUOX, SUPT4H1, SYNCRIP, SYNE1, SYNGR1, SYNGR2, SYVN1, TAB2, TACC3, TAF10, TAF4B, TANC2, TAOK1, TAOK2, TAOK3, TAP1, TAPT1, TARBP1, TARDBP, TARS1, TAX1BP3, TBC1D1, TBC1D10A, TBC1D9, TBPL1, TCAF1, TCEA2, TCEAL9, TCF19, TCF7, TCF7L2, TCN2, TCOF1, TDG, TEAD3, TERF1, TERF2, TERF2IP, TFAP2A, TFDP1, TGFA, TGFB2, TGFB3, TGFBR3, TGIF1, THBS1, THBS2, THOC2, THY1, TIA1, TIAM1, TIGAR, TIMELESS, TIMM23, TIMM8A, TIMM9, TIMP1, TIMP2, TIMP3, TIPARP, TJP1, TK1, TKT, TKTL1, TLCD3A, TLE4, TLK2, TLN1, TLNRD1, TLR2, TLR3, TM4SF1, TM7SF2, TM9SF3, TMA16, TMCC1, TMED10, TMED2, TMEM107, TMEM109, TMEM115, TMEM127, TMEM131, TMEM158, TMEM165, TMEM178A, TMEM231, TMEM243, TMEM259, TMEM45A, TMEM50B, TMEM51, TMEM70, TMPO, TMSB4X, TMTC1, TNFAIP1, TNFRSF12A, TNFRSF1A, TNFRSF25, TNFSF10, TNFSF9, TNIK, TNNI3, TOLLIP, TOMM20, TOMM22, TOMM5, TOP3A, TOP6BL, TOPBP1, TOR1AIP2, TOR3A, TOX, TOX4, TP53, TP53INP2, TP73, TPD52L1, TPM3, TPPP, TPR, TPT1, TRADD, TRAF1, TRAF2, TRAF6, TRAF7, TRAK1, TRAM1, TRAPPC2L, TRAPPC4, TRERF1, TRIB3, TRIM22, TRIM23, TRIM24, TRIM28, TRIM32, TRIM33, TRIM47, TRIM8, TRO, TRPC1, TRPV1, TRUB2, TSC1, TSC2, TSC22D2, TSFM, TSGA10, TSN, TSPAN17, TSPYL2, TSR1, TST, TTC17, TTC7B, TTK, TTLL12, TTLL5, TTYH2, TTYH3, TUBA4A, TUBB, TUBB4B, TUBD1, TUBG2, TUBGCP4, TUSC2, TUT4, TUT7, TWSG1, TXNDC11, TXNDC15, TXNIP, TYMP, TYRP1, UAP1, UBA1, UBA52, UBB, UBD, UBE2C, UBE2D2, UBE2D3, UBE2E3, UBE2H, UBE2J1, UBE2N, UBE2Z, UBE3A, UBR1, UBR2, UBXN11, UCK1, UGP2, UHMK1, UHRF2, ULK1, ULK2, UMPS, UNC119, UNC45A, UQCRB, USP10, USP13, USP18, USP20, USP25, UTP11, UTP4, VAMP3, VASP, VAV2, VCAN, VCL, VCP, VDAC1, VDAC3, VDR, VEGFA, VIM, VKORC1L1, VOPP1, VPS4A, VPS72, VTI1A, WBP1L, WDR18, WDR3, WDR37, WDR45B, WDR59, WDR89, WEE1, WFDC2, WIPF1, WLS, WNK2, WRNIP1, WWC1, XPA, XPO1, XPO7, XYLT1, YPEL5, YTHDC1, YWHAE, YWHAH, YWHAQ, YY1, ZBTB14, ZBTB35, ZC3H3, ZC3H7B, ZC3HAV1, ZDHHC5, ZEB2, ZFC3H1, ZFP36, ZFP36L1, ZHX2, ZMIZ1, ZMPSTE24, ZMYM6, ZNF160, ZNF185, ZNF207, ZNF217, ZNF239, ZNF268, ZNF462, ZNF675, ZNHIT3
